Paper: PMC10562911
Gene lists read by software from the paper's tables and supplementary files (Rummagene). Names were converted to human gene symbols, whatever the organism studied; row order is not kept.

Column: mmc1.docx-5-Table_S6_Associations_between_single_inflammation_indicators_and_DunedinPACE_N_93_1
Caption: Multimedia component 1
Genes (5): IL13, IL4, IL6, NR3C2, TCEA1
